Source: Rummagene, which extracts columns of genes from supplementary tables. Genes are given as human symbols even where the study used another organism, and not in the table's order.

Genes (76): ABO ACSS3 ADHFE1 AJAP1 ALOX15 ALPL AOX1 BNC1 BTG4 C3orf62 CCDC8 CFAP100 CHAT CIDEA CLDN11 COL12A1 COL7A1 CPT1C CRHR2 CSMD2 DMRT2 DRC2 FLI1 FOXE3 FZD2 GDAP1L1 GPER1 GPR83 GPX3 GRIK3 GSTM2 GSTM3 H2BC3 H4C9 HAAO HLA-C HOXD9 HPDL HSF4 HTR1B ITPKB KL LAMA1 LMX1B LPL LRIG1 MEGF11 MT1E NEFM NR2E1 PPM1M PPP1R1B PRKAR1B RASSF1 RHBDL1 SLC22A3 SLC24A3 SLC6A20 ST8SIA5 SULT1A3 SULT4A1 SYNDIG1 TAMALIN TET2 TMEM132E TMEM176A TNFRSF11B TRPA1 VILL VIPR2 ZFP42 ZNF132 ZNF154 ZNF660 ZNF671 ZSCAN12
Column: epi-9-760.nxml--SYMBOL
Caption: 0.002. The most significant were two probes for each of CIDEA, ADHFE1, and GLOX1 (**Table 1**)  Table 1. List of genes with significant differential methylation between MI and S, HG and LG, invasive and non-invasive UCCIDEAADHFE1GLOXD1RASSF1ABOGRASPFOXE3PRKAR1BBTG4SLC6A20CRHR2COL7A1GPR30SYNDIG1HIST1H2BBLRIG1ZNF660C3orf62ZNF132FLJ30934SLC24A3AJAP1HIST1H4IMT1EZNF96GPX3AOX1CPT1CHAAOCCDC37GSTM2CLDN11NEF3NR2E1SLC22A3PPP1R1BMEGF11TNFRSF11BGRIK3SULT4A1TRPA1TET2HOXD9HTR1BHLA-CZNF671KLCCDC65ALOX15FLI1VIPR2RHBDL1GDAP1L1GPR83ALPLACSS3COL12A1FZD2BNC1TMEM132EZNF154LAMA1CHATCCDC8ITPKBCSMD2PPM1MSULT1A3VILLLMX1BST8SIA5ZFP42DMRT2HSF4HCA112GSTM3LPLC7orf13

Genes (41): ABO ADHFE1 AJAP1 AOX1 BTG4 C3orf62 CFAP100 CIDEA CLDN11 COL7A1 CPT1C CRHR2 FOXE3 GPER1 GPX3 GRIK3 GSTM2 H2BC3 H4C9 HAAO HPDL LRIG1 MEGF11 MT1E NEFM NR2E1 PPP1R1B PRKAR1B RASSF1 SLC22A3 SLC24A3 SLC6A20 SULT4A1 SYNDIG1 TAMALIN TET2 TNFRSF11B TRPA1 ZNF132 ZNF660 ZSCAN12
Column: epi-9-760-s04.xls-MI_vs_S-SYMBOL

Genes (39): ADHFE1 AJAP1 ALOX15 ALPL AOX1 BTG4 CFAP100 CIDEA COL12A1 COL7A1 CPT1C CRHR2 DRC2 FLI1 FZD2 GDAP1L1 GPER1 GPR83 GPX3 GRIK3 H4C9 HLA-C HOXD9 HPDL HTR1B KL MEGF11 MT1E NEFM PRKAR1B RASSF1 RHBDL1 SLC24A3 TAMALIN TET2 TNFRSF11B VIPR2 ZNF671 ZSCAN12
Column: epi-9-760-s04.xls-HG_vs_LG-SYMBOL

Genes (45): ADHFE1 AJAP1 AOX1 BNC1 BTG4 C3orf62 CCDC8 CFAP100 CHAT CIDEA COL12A1 COL7A1 CPT1C CRHR2 CSMD2 DMRT2 FLI1 FZD2 GRIK3 GSTM2 GSTM3 HAAO HSF4 ITPKB KL LAMA1 LMX1B LPL MEGF11 MT1E NEFM PPM1M RASSF1 SLC6A20 ST8SIA5 SULT1A3 SULT4A1 TAMALIN TMEM176A TNFRSF11B VILL ZFP42 ZNF132 ZNF154 ZSCAN12
Column: epi-9-760-s04.xls-Inv_vs_Ta-SYMBOL

Genes (664): ABCC8 ACHE ACTA1 ACTL6B ADAM19 ADAMTS10 ADAMTS18 ADAMTS5 ADAMTSL3 ADARB2 ADCY1 ADCY4 ADCY5 ADCY8 ADCYAP1 ADD2 ADGRA2 ADHFE1 ADRA1A ADRA1B ADRA1D ADRB3 AGTR1 AJAP1 AK5 ALDH1A2 ALDH1A3 ALOX15 ALPL ALX4 ANKLE1 ANKRD45 ANXA6 AOX1 AP3B1 APBA1 APC ARF5 ARHGAP22 ARHGEF2 ARHGEF25 ARL10 ATIC ATP10A ATP5MC2 ATP6V0C ATP6V1C2 ATRNL1 B3GALNT1 B3GAT1 B3GNT6 B4GALNT2 BARHL2 BCAT1 BCL2 BDKRB2 BLMH BMAL1 BNC1 BNIP3 BRSK2 BTBD10 BTG4 C1QTNF1 C1QTNF5 CA3 CACNA1A CACNA1C CACNA1D CACNA1G CACNA1H CACNB2 CADPS CAPS2 CARTPT CBLN4 CCDC178 CCDC181 CCDC38 CCDC57 CCDC8 CCK CCNA1 CCND2 CD109 CD200 CD38 CD70 CD8B CD9 CDCA7L CDH6 CDO1 CELF6 CFAP100 CFAP418 CFAP46 CGAS CHAF1B CHAT CHD5 CHGB CHODL CIART CIDEA CKB CMAS CMTM3 CNFN CNN1 CNOT1 CNTN1 CNTNAP2 COL12A1 COL15A1 COL19A1 COL5A1 COL6A2 COLEC12 COMP CORO6 CPNE8 CPT1C CPXM1 CRH CRHR2 CRIP1 CRMP1 CSMD3 CTNNA2 CTSZ CUX2 CXCL2 CXCL3 CYP1B1 CYP4X1 CYYR1 DAB1 DAW1 DCC DEF6 DHCR24 DKK2 DLK1 DMC1 DMRT1 DMRT2 DNAAF11 DNAJB9 DNM3 DOC2A DPYS DPYSL4 DPYSL5 DRC2 DRD1 DRD4 DSG2 DST DUSP15 EBF1 ECHDC3 EDN3 EDNRB EGFR EHD2 EIF5A2 ELAVL2 ELMO1 ELOVL2 EMP3 EMX2 EN1 ENKD1 ENTPD5 EPHA10 EPHA5 EPHB1 ERLIN2 EXOSC10 EYA2 EYA4 F2R FADS2 FAM43B FBLIM1 FBP1 FBXL16 FBXL2 FBXO27 FERD3L FEZF2 FGF10 FGF2 FGF3 FGFR3 FHIT FKBP1B FLI1 FLRT2 FLT3 FMO5 FOXA1 FOXB1 FOXE1 FOXF1 FOXF2 FOXG1 FRZB FSCN1 FZD10 FZD2 GABBR2 GABRA4 GABRB1 GAD2 GALNT14 GALR1 GAS7 GATA4 GATA5 GCM2 GCNT1 GFPT2 GJD2 GLDC GLP1R GLT1D1 GNAI2 GNB4 GNG4 GPATCH1 GPC6 GPHN GPR6 GPR68 GPR83 GPX7 GREM1 GRIA2 GRIA4 GRIK1 GRIK3 GRIN2A GRK2 GRK3 GRM1 GRM6 GRM7 GRP GSC GSC2 GSTM2 GSTO2 GSX1 GSX2 GUCY2D GYPC H3C12 H3C4 H4C11 H4C12 H4C14 H4C4 H4C6 H4C8 HAAO HAND2 HBQ1 HCN1 HCN2 HCRTR2 HHEX HIC1 HLA-A HLA-B HLA-G HLF HNF1B HOXA11 HOXA9 HOXB13 HOXB4 HOXB5 HOXC11 HOXC5 HOXC8 HOXC9 HOXD13 HOXD8 HPDL HPSE2 HS3ST2 HS3ST3A1 HSD17B14 HSF4 HTR1B HTR4 HTR6 HTRA3 HUNK IGF2BP3 IGFBP5 IRF4 IRF8 ISL1 ISM2 ITGA4 ITGA8 ITGB5 ITPKB JAM2 JAM3 KANK1 KANK4 KCNA1 KCNA4 KCNA6 KCNB2 KCNC2 KCNC3 KCNC4 KCNJ2 KCNK6 KCNK9 KCNMA1 KCNQ2 KCNQ3 KCNQ5 KCNS2 KCNV1 KDR KHDRBS2 KIF1A KIF5A KISS1R KIT KL KLF11 KMT2C KNL1 KRT19 LAMA2 LATS2 LHX1 LHX5 LIMK1 LIN28A LIN9 LMX1A LPIN2 LPL LRP2 LRRN2 MAGI2 MAP2K2 MAP6D1 MAPK12 MAPK15 MAPK8IP1 MECOM MEGF10 MGAT5B MICU3 MKX MMP17 MMP25 MOB3C MOS MPLKIP MPP2 MT1E MT1H MT3 MTARC1 MX1 MYADM MYBL2 MYEF2 MYO10 MYO3A MYOD1 NCAM2 NECAB2 NEFH NEFM NEK6 NELL1 NEUROD1 NEUROG1 NEUROG3 NID2 NKX2-2 NKX2-5 NKX6-2 NOS1 NOVA1 NOX4 NPPB NPR3 NPY NPY2R NR2E1 NR6A1 NRN1 NRSN2 NTNG1 NTRK3 OAT OCIAD2 ODAD2 OLFM1 OLIG3 OTP OXCT1 OXCT2 OXTR PALM2AKAP2 PAQR9 PAX7 PCDHA13 PCDHAC1 PCDHB15 PCDHB2 PCDHGA12 PCDHGB4 PCDHGB7 PCDHGC4 PCSK1 PDCD6 PDE1C PDE4B PDZRN3 PENK PEPD PER1 PEX11A PEX5L PGAM5 PHACTR3 PHF21B PHOX2A PHOX2B PHYHIPL PLAU PLCB1 PLSCR1 PNMA1 PODN PODXL2 POU3F1 POU3F3 POU4F2 POU4F3 PPFIA2 PPIG PPM1M PPP1CA PPP1R15A PPP1R16B PPP2CB PPP2R1A PRDM14 PRDM16 PRELID3A PRKAR1B PRKCQ PRMT8 PTGDR PTGFR PTGR1 PTPRN PTPRR PTPRT PXDC1 PXDN PYGO1 QRFPR RAB31 RAC3 RAMP2 RASGRF2 RASSF1 RAX RBP1 RECK RELN REM1 RET RFK RFX4 RGCC RHOBTB1 RHOF RHOV RIC3 RIF1 RIMS4 RND2 RNF2 RNF39 RORA RPL39L RPP25 RPRML RSPH9 RSPO2 RUNX3 RXFP3 RYR2 SALL1 SALL3 SATB2 SCARF2 SCUBE1 SCUBE3 SEC24B SEPTIN4 SERPING1 SFRP1 SFRP2 SFXN3 SGPP1 SHD SHF SIX6 SLC12A7 SLC13A5 SLC16A12 SLC19A3 SLC22A16 SLC22A5 SLC2A14 SLC2A4RG SLC32A1 SLC33A1 SLC35F3 SLC38A4 SLC5A8 SLC6A15 SLC6A2 SLC6A3 SLC9A3 SLIT2 SLIT3 SLITRK1 SMCR8 SMO SMOC1 SMOC2 SNAP25 SNCA SNCAIP SORBS3 SORCS3 SOX11 SOX14 SPAG6 SPARC SPATA18 SPINT1 SPOCK2 SPON1 SPTB SSBP3 SST SSTR2 ST6GALNAC5 ST8SIA1 ST8SIA5 STAC2 STOM STXBP6 SULT1A3 SYDE1 SYT5 SYT6 TACR3 TAMALIN TBCA TBCD TBX20 TBX21 TBX5 TBXA2R TBXT TCERG1L TCF4 TCF7L1 TCP11L1 TERT TES TET1 TFAP2C TGFA THBS2 THUMPD3 THY1 TIAM1 TLX3 TM6SF1 TMEFF2 TMEM106A TMEM176A TMEM44 TNFRSF10C TNFRSF11B TRAF3 TRAF3IP2 TRAM1L1 TRH TRIM58 TRPA1 TRPC1 TRPC4 TSPEAR TSPO TTC12 TTYH1 TWIST1 TYW3 UCHL1 UGDH ULBP2 UNC5A UPF3A UPK3A UTF1 VAV3 VAX1 VGF VGLL2 VILL VIM VIPR2 VSTM4 VSX1 VSX2 WFDC2 WHRN WNK2 WNT2 WRAP73 WT1 ZDHHC1 ZEB2 ZFP28 ZFP41 ZFP42 ZIC2 ZNF154 ZNF285 ZNF341 ZNF354C ZNF501 ZNF551 ZNF560 ZNF577 ZNF606 ZNF667 ZNF671 ZNF70 ZSCAN12 ZSCAN29
Column: epi-9-760-s02.xls-all_UC_vs_NU-SYMBOL

Genes (733): ABCC8 ABO ACOT4 ACTA1 ACTL6B ADAM19 ADAMTS10 ADAMTS18 ADAMTS19 ADAMTS5 ADAMTSL3 ADARB2 ADCY1 ADCY4 ADCY5 ADCY8 ADCYAP1 ADCYAP1R1 ADD2 ADGRA2 ADHFE1 ADRA1A ADRA1B ADRA1D ADRA2A ADRB3 AEBP1 AGTR1 AJAP1 ALDH1A2 ALDH1A3 ALOX15 ALPL ALX4 ANKLE1 ANKRD45 ANXA6 AOX1 AP3B1 APC AQP3 ARHGEF2 ARHGEF25 ARL10 ASTN1 ATP10A ATP5MC2 ATP6V0C ATRNL1 B3GAT1 B3GNT6 BAIAP3 BARHL2 BCL2 BNC1 BNIP3 BRSK2 BSN BTBD10 BTG4 C1QTNF1 C1QTNF5 C3orf62 CA3 CACNA1A CACNA1C CACNA1G CACNA1H CACNB2 CADPS CALCA CALCR CAPS2 CARTPT CAVIN3 CBLN2 CBLN4 CBS CCDC178 CCDC181 CCDC38 CCDC8 CCK CCNA1 CCND2 CD200 CD302 CD320 CD38 CD70 CD8A CD8B CD9 CDCA7L CDH13 CDH6 CDH8 CDO1 CERK CFAP100 CFAP418 CFAP46 CHAT CHFR CHGB CHODL CIART CIDEA CIMAP3 CKB CLDN11 CLMP CMTM3 CNN1 CNTN1 CNTNAP2 COCH COL11A1 COL12A1 COL15A1 COL23A1 COL27A1 COL5A1 COL6A2 COL7A1 COL9A3 COLEC12 CORO6 CPNE7 CPNE8 CPT1C CPXM1 CPZ CRABP1 CRHR2 CRIP1 CRMP1 CRYBA2 CSMD3 CTNNA2 CUX2 CXCL14 CXCL2 CXCL3 CYP1B1 CYP4X1 CYYR1 DAB1 DAW1 DCC DCDC2 DES DGKZ DKK2 DKK3 DLK1 DLX2 DMC1 DMRT1 DMRT2 DNAAF11 DNAJB6 DNAJB9 DNM3 DOC2A DOK1 DPYS DPYSL4 DPYSL5 DRC2 DRD1 DRD4 DSCAML1 DSE DSG2 DUSP15 EBF1 EBF3 ECHDC3 EDN3 EDNRB EGFR EIF5A2 ELAPOR1 ELAVL2 ELOVL2 EMX2 EN1 ENTPD5 EPHA10 EPHA5 EPHB1 EVC EVX1 EYA2 EYA4 F2R FADS2 FAIM2 FAM43B FBLIM1 FBXL16 FEZF2 FGF10 FGF2 FGF3 FGFR3 FKBP11 FKBP1B FLI1 FLRT2 FLT3 FMO5 FOXA1 FOXA2 FOXB1 FOXC2 FOXE1 FOXE3 FOXF1 FOXF2 FOXG1 FOXJ1 FRZB FSCN1 FZD10 FZD2 GABRA2 GABRA4 GABRB1 GAD2 GALNT14 GALR1 GAS7 GATA4 GATA5 GCM2 GDA GDAP1L1 GDF10 GFOD1 GFPT2 GFRA1 GJA4 GJD2 GLDC GLP1R GNA14 GNB4 GNG4 GNG8 GPC6 GPER1 GPHN GPR150 GPR6 GPR68 GPR83 GPX3 GPX7 GREM1 GRIA2 GRIA4 GRIK1 GRIK3 GRIN2A GRIN3A GRK2 GRK3 GRM6 GRM7 GRP GSC GSC2 GSTM2 GSTM3 GSTO2 GSX1 GSX2 GUCY2D GYPC H2AC13 H2BC3 H3C12 H3C4 H4C11 H4C12 H4C14 H4C4 H4C6 H4C8 H4C9 HAAO HAND1 HAND2 HBQ1 HCN1 HCN2 HHEX HHIP HIC1 HLA-A HLA-C HLA-G HLF HOXA11 HOXB13 HOXB5 HOXB8 HOXC11 HOXC5 HOXD8 HOXD9 HPDL HPSE2 HS3ST2 HS3ST3A1 HSF4 HSPA1A HTR1B HTR4 HTR6 HTR7 HTRA1 HTRA3 HUNK ICAM4 ID4 IGFBP5 IGFBP7 IL6ST IRF4 IRF8 ISL1 ITGA4 ITGA8 ITGB5 ITPKB JAM2 JAM3 KANK1 KANK4 KCNA1 KCNA4 KCNA6 KCNB2 KCNC2 KCNC3 KCNC4 KCNE3 KCNH2 KCNH7 KCNIP1 KCNJ2 KCNK12 KCNK9 KCNMA1 KCNQ2 KCNQ3 KCNQ5 KCNS2 KCNV1 KCTD8 KDR KHDRBS2 KIF1A KIRREL1 KISS1R KIT KL KLF11 KLF14 KLF2 KLK10 KMT2C KNL1 KRT19 LAMA1 LAMA2 LAMA5 LATS2 LBX1 LHX1 LHX2 LHX5 LIMK1 LIN28A LMX1A LMX1B LPIN2 LPL LRIG1 LRP2 LRRN2 LRRTM1 LTBP2 LXN MAGI2 MAP2K2 MAPK12 MAPK8IP1 MATN2 MECOM MEGF10 MEGF11 MGAT5B MICU3 MKX MLH1 MMP25 MOS MOSPD3 MPLKIP MPP2 MSX1 MT1E MT1G MT3 MTARC1 MTF1 MTNR1A MX1 MYADM MYBL2 MYH11 MYO3A MYRIP NALCN NCAM2 NECAB2 NEFH NEFL NEFM NELL1 NEUROD1 NEUROG1 NEUROG3 NID2 NKX2-2 NKX2-5 NKX2-8 NKX6-2 NMBR NOS1 NOVA1 NOX4 NPBWR1 NPR3 NPY NPY2R NR2E1 NR6A1 NRG1 NRN1 NSG1 NTNG1 NTRK2 NTRK3 OAT OCA2 OCIAD2 ODAD2 OLFM1 OLIG3 OTOP3 OTP OXCT1 OXCT2 PALM2AKAP2 PAQR9 PAX7 PCDH7 PCDHA13 PCDHAC1 PCDHB15 PCDHB2 PCDHGA12 PCDHGB4 PCDHGB7 PCDHGC4 PCGF6 PDE1C PDE3A PDE4B PDGFD PDLIM3 PDPN PDZRN3 PENK PER1 PEX5L PGAM5 PHACTR3 PHF21B PHOX2A PHYHIPL PITX2 PLCB1 PLSCR1 PODN POU3F1 POU4F1 POU4F2 POU4F3 PPFIA2 PPM1M PPP1R16B PRDM14 PRDM16 PREX2 PRKAR1B PRKCB PRKCQ PRMT8 PROK2 PRRX2 PRTFDC1 PTGDR PTGER2 PTGFR PTGIS PTGR1 PTPRN PTPRR PTPRT PXDC1 PXDN PYGO1 QRFPR RAB31 RAC3 RAMP2 RARB RASGRF2 RASSF1 RAX RBBP8 RBFOX1 RBP1 REEP2 RELN REM1 RET RFTN1 RFX4 RGCC RHBDL1 RIC3 RIMS4 RND2 RNF39 RORA RPL39L RPP25 RPRM RSPH9 RSPO2 RUNX3 RXFP3 RYR2 SALL1 SALL3 SARM1 SATB2 SCARF2 SCRT2 SCUBE1 SCUBE3 SERPING1 SFRP1 SFRP2 SFRP4 SFRP5 SHD SHF SIX6 SLC10A4 SLC12A7 SLC13A5 SLC16A12 SLC19A3 SLC22A16 SLC22A3 SLC22A5 SLC24A3 SLC2A14 SLC2A4RG SLC32A1 SLC35F3 SLC35G2 SLC38A4 SLC5A8 SLC6A15 SLC6A2 SLC6A20 SLC6A3 SLC9A3 SLIT2 SLITRK5 SMO SMOC1 SMOC2 SNAP25 SNCA SNCAIP SORCS3 SOX11 SOX14 SOX8 SPAG6 SPARC SPATA6L SPDYA SPINT1 SPOCK2 SPON1 SPTB SSBP3 SST SSTR2 ST6GAL1 ST6GALNAC5 ST8SIA1 ST8SIA2 ST8SIA5 STAC2 STAR STOM STXBP6 SULT1A3 SULT4A1 SURF6 SYDE1 SYN2 SYNDIG1 SYNM SYT2 SYT5 SYT6 TAC1 TACR3 TAFA4 TAL1 TAMALIN TBCA TBCD TBX20 TBX21 TBX5 TBXT TCERG1L TCF4 TCF7L1 TEKT2 TERT TF TFPI2 THBS2 THBS4 THUMPD3 THY1 TLL1 TLX2 TLX3 TM6SF1 TMEFF2 TMEM106A TMEM121 TMEM176A TMEM44 TNFRSF10D TNFRSF11B TNFRSF8 TNS2 TPPP3 TRAF3IP2 TRH TRIM58 TRPA1 TRPC1 TRPC6 TSPO TTC12 TTYH1 TWIST1 UBTD1 UBXN10 UCHL1 UGDH UNC5A UPF3A UPK3A UTF1 VASH1 VAV3 VAX1 VGF VGLL2 VILL VIM VIPR2 VSTM4 VSX1 VSX2 VWC2 WHRN WIF1 WNK2 WNT2 WRAP73 WT1 ZDHHC1 ZFP28 ZFP41 ZFP42 ZIC2 ZNF132 ZNF154 ZNF285 ZNF300 ZNF354C ZNF501 ZNF546 ZNF560 ZNF577 ZNF606 ZNF660 ZNF667 ZNF671 ZNF677 ZPBP ZSCAN1 ZSCAN12
Column: epi-9-760-s02.xls-MI_vs_NU-SYMBOL

Genes (562): ABCC8 ACHE ACTA1 ACTL6B ADAM19 ADAMTS10 ADAMTS18 ADAMTSL3 ADARB2 ADCY1 ADCY4 ADCY5 ADCY8 ADCYAP1 ADD2 ADGRA2 ADHFE1 ADRA1A ADRA1B ADRA1D AGTR1 ALDH1A2 ALDH1A3 ALDOC ALOX15 ALPL ALX4 ANKLE1 ANKRD45 AOX1 APBA1 ARF5 ARHGEF2 ARHGEF25 ARL10 ASIC4 ATIC ATP10A ATP5MC2 ATP6V0C ATRNL1 B3GAT1 B3GNT6 BARHL2 BCAT1 BCL2 BDNF BLMH BMAL1 BMP8A BNIP3 BRSK2 BTBD10 C1QTNF1 CA3 CACNA1A CACNA1C CACNA1G CACNB2 CADPS CAPS2 CARS1 CARTPT CBLN2 CBLN4 CCDC178 CCDC181 CCDC3 CCDC38 CCDC57 CCK CCNA1 CCND2 CD109 CD200 CD38 CD70 CD9 CDH6 CDO1 CDX2 CFAP100 CFAP418 CFAP46 CGAS CHAF1B CHAT CHD5 CHGB CHODL CIART CKB CNFN CNTN1 CNTNAP2 COL12A1 COL15A1 COL19A1 COL6A2 COLEC12 CPNE8 CPXM1 CRH CRHR2 CRMP1 CSMD3 CTNNA2 CTTNBP2 CUX2 CXCL2 CXCL3 CYB5D1 CYP1B1 CYP24A1 CYP4X1 CYYR1 DAB1 DCC DDX17 DHCR24 DKK2 DLK1 DMC1 DMRT1 DNM3 DPYS DRC2 DRD1 DRD4 DSG2 DST DZIP1 EBF1 ECHDC3 EDN3 EDNRB EFS EHD2 EIF5A2 ELAVL2 ELMO1 ELOVL2 EMILIN2 EN1 ENKD1 ENTPD5 EOGT EPHA10 EPHA5 EPHA8 EPHB1 ERLIN2 EYA4 F2R FADS2 FAM43B FBXL16 FBXO27 FERD3L FEZF2 FGF10 FGF3 FHIT FKBP1B FLRT2 FLT3 FOXB1 FOXE1 FOXF2 FOXG1 FSCN1 FZD2 GABBR2 GABRA4 GABRB1 GAD2 GALR1 GAS7 GATA4 GATA5 GCM2 GCNT1 GFPT2 GFRA3 GJD2 GLDC GLP1R GLRA3 GLT1D1 GNA11 GNB4 GNG4 GPATCH1 GPC6 GPHN GPR6 GPX3 GPX7 GREM1 GRIA4 GRIK3 GRK3 GRM1 GRM6 GRM7 GRP GSC GSC2 GSTO2 GSX1 GUCY2D GYPC H3C12 H3C4 H4C11 H4C12 H4C4 H4C6 H4C8 HAND2 HBQ1 HCN1 HCN2 HCRTR2 HHEX HIC1 HLA-A HLA-B HLA-G HLF HNF1B HOXA11 HOXA7 HOXA9 HOXB4 HOXB5 HOXC11 HOXC4 HOXC5 HOXC9 HOXD13 HPDL HPSE2 HS3ST3A1 HSD17B14 HTR1B HTR4 IFNGR2 IRF4 IRF8 ISL1 ITGA4 ITGA8 ITGB5 ITPKB JAM2 JAM3 KANK1 KANK4 KCNA1 KCNA4 KCNA6 KCNB2 KCNC2 KCNC3 KCNC4 KCNJ2 KCNK9 KCNMA1 KCNQ2 KCNQ3 KCNQ5 KCNS2 KDR KHDRBS2 KIF1A KIF5A KISS1R KLF11 KLHL9 KMT2C KNL1 LAMA2 LHX5 LIMK1 LIN28A LIN9 LMX1A LPIN1 LPIN2 MAP2K2 MAP6D1 MAPK8IP1 MEGF10 MGAT5B MICU3 MKX MMP25 MOB3C MPLKIP MPP2 MRPS15 MT1E MT1H MT3 MTARC2 MX1 MYADM MYCN MYEF2 MYO3A MYOD1 NBPF3 NCAM2 NDUFA7 NECAB2 NEFH NEFM NEUROD1 NEUROG1 NEUROG3 NID2 NKX2-2 NKX2-5 NKX3-1 NKX6-2 NOS1 NOVA1 NOX4 NOXO1 NPPB NPR3 NPY NPY2R NR2E1 NR6A1 NRN1 NRSN2 NT5E NTNG1 NTRK3 OAT ODAD2 OLFM1 OLIG3 OTP OXCT1 OXCT2 OXTR PALM2AKAP2 PANX2 PAQR9 PAX6 PAX7 PCDHA13 PCDHAC1 PCDHB15 PCDHB2 PCDHGA12 PCDHGB4 PCDHGB7 PCDHGC4 PCSK1 PDE1C PDE4B PDLIM2 PDZRN3 PEG10 PENK PEPD PER1 PEX5L PGAM5 PHOX2A PHOX2B PHYHIPL PLCB1 PNMA1 PODN PODXL2 POU3F1 POU3F3 POU4F1 POU4F2 POU4F3 PPIE PPIG PPM1M PPP2CA PRDM14 PRELID3A PRKCQ PRMT8 PTGDR PTGFR PTGR1 PTPRN PTPRR PXDC1 PXDN PYGO1 QRFPR RAB31 RAC3 RAMP2 RARRES1 RASGRF2 RASSF1 RAX RECK RELN REM1 RFK RFX4 RGCC RGS4 RHBDD1 RHOBTB1 RHOF RHOV RIC3 RND2 RNLS RPL39L RSPH9 RSPO2 RTN4R RUNX3 RXFP3 RXRG RYR2 SALL1 SALL3 SATB2 SCARF2 SCGB3A1 SCUBE1 SCUBE3 SEPTIN4 SERPING1 SFRP2 SFXN3 SGPP1 SHF SIX6 SLC13A5 SLC16A12 SLC22A16 SLC2A14 SLC32A1 SLC33A1 SLC35F3 SLC38A4 SLC5A8 SLC6A15 SLC6A2 SLC6A3 SLC9A3 SLIT2 SLITRK1 SMCR8 SMO SMOC1 SMOC2 SNAP25 SNCA SNCAIP SORCS3 SOX11 SOX14 SPAG6 SPARC SPIN1 SPOCK2 SPON1 SRSF7 SSBP3 SSRP1 SST SSTR2 ST6GALNAC5 ST8SIA1 ST8SIA5 STAC2 STOM STXBP6 SULT1A3 SYDE1 SYT4 SYT5 SYT6 TAMALIN TBCD TBX20 TBX5 TBXT TCERG1L TCF4 TCF7L1 TCP11L1 TERT TET1 THY1 TIAM1 TLR2 TLX3 TM6SF1 TMEFF2 TMEM106A TMEM74 TNFRSF11B TRAF3 TRH TRIM58 TRPA1 TRPC1 TRPC4 TTYH1 TWIST1 TYW3 UCHL1 UGDH UNC45A UNC5A UPF3A UTF1 VAV3 VAX1 VGF VGLL2 VILL VIM VIPR2 VSX1 VSX2 WDR17 WFDC2 WHRN WNK2 WNT2 WRAP73 WT1 ZAR1 ZDHHC1 ZEB2 ZFP41 ZFP42 ZIC2 ZNF154 ZNF285 ZNF287 ZNF341 ZNF354C ZNF551 ZNF560 ZNF577 ZNF667 ZNF671 ZNF70 ZPR1 ZSCAN12 ZSCAN29
Column: epi-9-760-s02.xls-S_vs_NU-SYMBOL

Genes (433): ACTL6B ADAMTS18 ADAMTSL3 ADCY1 ADCY4 ADCY8 ADCYAP1 ADD2 ADHFE1 ADRA1A ALDH1A2 ALDH1A3 ALDOC ALOX15 ALPL ALX4 ANKRD45 AOX1 APBA1 ARHGEF2 ARHGEF25 ATP10A ATP6V0C B3GAT1 B3GNT6 BARHL2 BCL2 BMAL1 BMP7 BNIP3 BRSK2 C1QTNF1 CA3 CACNA1A CACNA1C CACNA1G CACNB2 CADPS CAPS2 CARTPT CBLN4 CCDC178 CCDC57 CCK CCNA1 CCND2 CD109 CD200 CD38 CD70 CD8B CDO1 CFAP418 CFAP46 CGAS CHAF1B CHAT CHD5 CHGB CHODL CIART CKB CLIP4 CNTNAP2 COL12A1 COL15A1 COL4A1 COLEC12 CPNE8 CPXM1 CRH CRHR2 CRMP1 CTTNBP2 CUX2 CXCL2 CXCL3 CYB5D1 CYP1B1 CYYR1 DCC DHCR24 DKK2 DKKL1 DLEC1 DLK1 DMC1 DMRT1 DNM3 DPYS DRC2 DRD1 DRD4 DSG2 DZIP1 EBF1 ECHDC3 EDNRB EFS EIF5A2 ELAVL2 ELMO1 ELOVL2 EMILIN2 EN1 ENKD1 ENTPD5 EPHA10 EPHA5 EPHB1 EYA4 F2R FAM43B FERD3L FEZF2 FGF10 FGF3 FHIT FKBP1B FLT3 FOXB1 FOXE1 FOXF2 FOXG1 FSCN1 FZD2 GABBR2 GABRA4 GABRB1 GAD2 GALR1 GAS7 GATA4 GATA5 GCM2 GFPT2 GJD2 GLDC GLRA3 GLT1D1 GNB4 GNG4 GPC6 GPHN GPR6 GPX3 GPX7 GREM1 GRIA4 GRM1 GRP GSC GSC2 GSTO2 GSX1 GYPC H3C12 H3C4 H4C11 H4C12 H4C6 H4C8 HAND2 HBQ1 HCN1 HCRTR2 HHEX HLA-G HLF HOXA11 HOXA7 HOXA9 HOXB4 HOXB5 HOXC11 HOXC9 HPSE2 HS3ST3A1 HTR4 IGF2BP3 IRF4 IRF8 ISL1 ITGA8 ITPKB JAM2 JAM3 KANK1 KCNA1 KCNA4 KCNA6 KCNB2 KCNC2 KCNC3 KCNC4 KCNJ2 KCNK9 KCNMA1 KCNQ2 KCNQ3 KCNQ5 KCNS2 KHDRBS2 KLF11 KMT2C KNL1 LATS2 LHX5 LIN28A LIN9 LMX1A LPIN2 MAP2K2 MAPK8IP1 MEGF10 MICU3 MKX MLF1 MPLKIP MPP2 MT1E MT3 MYADM MYEF2 MYO3A MYOD1 NBPF3 NCAM2 NECAB2 NEFH NEFM NEUROD1 NEUROG1 NID2 NKX2-2 NKX2-5 NKX6-2 NOS1 NOVA1 NOX4 NPR3 NPY NPY2R NR6A1 NRN1 NRSN2 NT5E NTNG1 NTRK3 OAT ODAD2 OLFM1 OLIG3 OTP OXCT2 OXTR PALM2AKAP2 PAQR9 PAX7 PCDHA13 PCDHAC1 PCDHB15 PCDHB2 PCDHGA12 PCDHGB4 PCDHGB7 PCDHGC4 PCSK1 PDE1C PDZRN3 PEG10 PENK PEPD PER1 PEX5L PGAM5 PHOX2A PHOX2B PHYHIPL PITX2 PLCB1 PNMA1 PODN PODXL2 POU3F1 POU3F3 POU4F1 POU4F2 POU4F3 PPM1M PRDM14 PRKCQ PRMT8 PRSS35 PTGDR PTGFR PTGR1 PTPRN PTPRR PXDC1 PXDN PYGO1 QRFPR RAB31 RAC3 RAMP2 RARRES1 RASGRF2 RAX RBP1 RECK RFX4 RGCC RHBDD1 RHCG RHOBTB1 RHOV RIMS4 RNLS RPL39L RSPH9 RSPO2 RUNX3 RXFP3 RXRG RYR2 SALL1 SALL3 SATB2 SCARF2 SCGB3A1 SCUBE3 SELENON SEPTIN4 SERPING1 SFRP2 SFXN3 SIX6 SLC13A5 SLC16A12 SLC19A3 SLC22A16 SLC2A14 SLC32A1 SLC35F3 SLC5A8 SLC6A15 SLC6A3 SLC9A3 SLIT2 SLITRK1 SLITRK5 SMO SMOC1 SMOC2 SNAP25 SNCA SNCAIP SORCS3 SOX11 SOX14 SPAG6 SPARC SPOCK2 SPON1 ST6GALNAC5 ST8SIA1 ST8SIA5 STAC2 STXBP6 SULT1A3 SYDE1 SYNM SYT5 SYT6 TBX20 TBX5 TBXT TCERG1L TCF4 TCF7L1 TCP11L1 TERT TET1 THY1 TLX3 TMEFF2 TMEM106A TMEM74 TRH TRIM58 TRPA1 TRPC1 TRPC4 TTYH1 TWIST1 TYW3 UCHL1 UGDH UPF3A UTF1 VAV3 VAX1 VGF VGLL2 VILL VIM VIPR2 VSX1 VSX2 WDR17 WHRN WNK2 WNT2 WRAP73 WT1 ZAR1 ZDHHC1 ZEB2 ZFP41 ZFP42 ZIC2 ZNF154 ZNF285 ZNF287 ZNF354C ZNF560 ZNF577 ZNF667 ZNF671 ZPR1 ZSCAN12 ZSCAN29
Column: epi-9-760-s02.xls-LG_vs_NU-SYMBOL

Genes (654): ABCC8 ACTA1 ACTL6B ADAM19 ADAMTS10 ADAMTS18 ADAMTSL3 ADARB2 ADCY1 ADCY4 ADCY5 ADCY8 ADCYAP1 ADCYAP1R1 ADD2 ADGRA2 ADHFE1 ADRA1A ADRA1D ADRB3 AGTR1 AJAP1 ALDH1A2 ALDH1A3 ALOX15 ALPL ALX4 ANKLE1 ANKRD45 ANXA5 ANXA6 AOX1 AP3B1 APC ARHGEF2 ARHGEF25 ARL10 ASTN1 ATIC ATP10A ATP5MC2 ATP6V0C ATRNL1 B3GAT1 B3GNT6 B4GALNT1 BARHL2 BCL2 BMAL1 BNC1 BNIP3 BRSK2 BTBD10 BTG4 C1QTNF1 C1QTNF5 C3orf62 CA3 CACNA1A CACNA1C CACNA1G CACNA1H CACNB2 CADPS CAPS2 CARTPT CBLN4 CBS CCDC178 CCDC181 CCDC38 CCDC8 CCK CCNA1 CCND2 CD109 CD200 CD302 CD38 CD70 CD8A CD9 CDCA7L CDH13 CDH6 CDO1 CELF6 CFAP100 CFAP418 CFAP46 CGAS CHAT CHD5 CHGB CHID1 CHODL CIART CIDEA CIMAP3 CKB CLMP CMTM3 CNN1 CNTN1 CNTNAP2 COL11A1 COL12A1 COL15A1 COL4A1 COL5A1 COL6A2 COL7A1 COLEC12 COMP CORO6 CPNE7 CPNE8 CPT1C CPXM1 CRHR2 CRIP1 CRMP1 CSMD3 CTNNA2 CUX2 CXCL14 CXCL2 CXCL3 CYP1B1 CYP4X1 CYYR1 DAW1 DCC DCDC2 DHCR24 DKK2 DLK1 DLX2 DMC1 DMRT1 DMRT2 DNAAF11 DNAJB9 DNM3 DOC2A DPYS DPYSL4 DPYSL5 DRC2 DRD1 DRD4 DSE DSG2 DST DUSP15 EBF1 EBF3 ECHDC3 EDN3 EDNRB EGFR EIF5A2 ELAPOR1 ELAVL2 ELMO1 ELOVL2 EMX2 EN1 ENTPD5 EPHA10 EPHA5 EPHB1 EYA2 EYA4 F2R FADS2 FAIM2 FAM43B FBLIM1 FBP1 FBXL16 FBXO27 FERD3L FEZF2 FGF10 FGF2 FGF3 FGFR3 FKBP11 FKBP1B FLI1 FLRT2 FLT3 FOXA1 FOXB1 FOXC2 FOXE1 FOXF1 FOXF2 FOXG1 FRZB FSCN1 FZD10 FZD2 GABRA2 GABRA4 GABRB1 GAD2 GALNT14 GALR1 GAS7 GATA4 GATA5 GCM2 GCNT1 GDAP1L1 GFPT2 GFRA1 GJA4 GJD2 GLDC GLP1R GNAI2 GNB4 GNG4 GPC6 GPER1 GPHN GPR6 GPR68 GPR83 GPX3 GPX7 GREM1 GRIA2 GRIA4 GRIK3 GRIN2A GRIN3A GRK2 GRM1 GRM6 GRM7 GRP GSC GSC2 GSTM2 GSTM3 GSTO2 GSX1 GSX2 GUCY2D GYPC H3C12 H3C4 H4C11 H4C12 H4C14 H4C4 H4C6 H4C8 H4C9 HAAO HAND2 HBQ1 HCN1 HCN2 HCRTR2 HDAC5 HIC1 HLA-A HLA-C HLA-G HLF HOXA11 HOXB13 HOXB5 HOXB8 HOXC5 HOXD8 HOXD9 HPDL HPSE2 HS3ST2 HS3ST3A1 HSD17B14 HSF4 HSPA1A HTR1B HTR4 HTR6 HTRA1 HTRA3 HUNK ICAM4 IGF2BP3 IGFBP5 IL6ST IRF4 IRF8 ISL1 ITGA4 ITGA8 ITGB5 ITPKB JAM2 JAM3 KANK1 KANK4 KCNA1 KCNA4 KCNA6 KCNB2 KCNC3 KCNC4 KCNIP1 KCNJ2 KCNK12 KCNK9 KCNMA1 KCNQ2 KCNQ3 KCNQ5 KCNV1 KCTD8 KDR KHDRBS2 KIF1A KIF5A KISS1R KL KLF11 KLF2 KLK10 KMT2C KNL1 KRT19 LAMA1 LAMA2 LATS2 LHX1 LHX5 LIMK1 LIN28A LMX1A LPIN2 LPL LRP2 LTBP2 MAGI2 MAP2K2 MAPK12 MAPK8IP1 MECOM MEGF10 MEGF11 MGAT5B MICU3 MKX MLH1 MMP25 MOB3C MOS MPLKIP MPP2 MSX1 MT1E MT1H MTARC1 MTNR1A MX1 MYADM MYBL2 MYEF2 MYO3A MYOD1 MYRIP NCAM2 NECAB2 NEFH NEFL NEFM NEK6 NELL1 NEUROD1 NEUROG1 NEUROG3 NID2 NKX2-2 NKX2-5 NKX6-2 NMBR NOS1 NOVA1 NOX4 NPPB NPR3 NPY NPY2R NR2E1 NR6A1 NRN1 NSG1 NTNG1 NTRK3 OAF OAT OCIAD2 ODAD2 OLFM1 OLIG3 OTOP3 OTP OXCT1 OXCT2 PALM2AKAP2 PAQR9 PAX7 PCDHA13 PCDHAC1 PCDHB15 PCDHB2 PCDHGA12 PCDHGB4 PCDHGB7 PCDHGC4 PCGF6 PCSK1 PDCD6 PDE1C PDE3A PDE4B PDGFD PDZRN3 PENK PER1 PEX11A PEX5L PGAM5 PHACTR3 PHF21B PHOX2A PHYHIPL PLCB1 PLSCR1 PNMA1 PODN POU3F1 POU3F3 POU4F2 POU4F3 PPFIA2 PPM1M PPP1R16B PRDM14 PRDM16 PREX2 PRKAR1B PRKCQ PRMT8 PRRX2 PTGDR PTGER2 PTGFR PTGIS PTGR1 PTPRN PTPRR PTPRT PXDC1 PXDN PYGO1 QRFPR RAB31 RAC3 RAMP2 RASGRF2 RASSF1 RAX RBBP8 RBP1 REEP2 RELN REM1 RET RFK RFTN1 RFX4 RGCC RHBDL1 RHOF RIC3 RIF1 RND2 RNF39 RORA RPL39L RPP25 RPRML RSPH9 RSPO2 RUNX3 RXFP3 RYR2 SALL1 SALL3 SCARF2 SCRT2 SCUBE1 SCUBE3 SEPTIN3 SEPTIN4 SERPING1 SFRP1 SFRP2 SFRP4 SHF SIX6 SLC12A7 SLC13A5 SLC16A12 SLC22A16 SLC22A5 SLC24A3 SLC2A14 SLC2A4RG SLC32A1 SLC33A1 SLC35F3 SLC35G2 SLC38A4 SLC5A8 SLC6A15 SLC6A2 SLC6A3 SLC9A3 SLIT2 SLITRK1 SMO SMOC1 SMOC2 SNAP25 SNCA SNCAIP SORCS3 SOX11 SOX14 SPAG6 SPARC SPATA6L SPDYA SPINT1 SPOCK2 SPON1 SPTB SSBP3 SST SSTR2 ST6GAL1 ST6GALNAC5 ST8SIA1 ST8SIA5 STAC2 STAR STOM STXBP6 SULT1A3 SYDE1 SYNM SYT5 SYT6 TAC1 TACR3 TAFA4 TAL1 TAMALIN TBCA TBCD TBX20 TBX21 TBX5 TBXA2R TBXT TCERG1L TCF4 TCF7L1 TCP11L1 TERT TF THBS2 THBS4 THUMPD3 THY1 TIAM1 TLX3 TM6SF1 TMEFF2 TMEM106A TMEM121 TMEM176A TNFRSF11B TNS2 TRAF3IP2 TRH TRIM58 TRPA1 TRPC1 TSPEAR TSPO TTC12 TTYH1 TWIST1 TXNIP UBE2G1 UBTD1 UBXN10 UCHL1 UGDH ULBP2 UNC5A UPK3A UTF1 VAV3 VAX1 VGF VGLL2 VILL VIM VIPR2 VSTM4 VSX1 VSX2 WIF1 WNK2 WNT2 WRAP73 ZDHHC1 ZFP28 ZFP41 ZFP42 ZIC2 ZNF154 ZNF285 ZNF341 ZNF354C ZNF501 ZNF546 ZNF551 ZNF560 ZNF577 ZNF606 ZNF667 ZNF671 ZSCAN12
Column: epi-9-760-s02.xls-HG_vs_NU-SYMBOL

Paper: PMC4063835 (part 1 of 2)
